Paper: PMC8857049 (part 4 of 4)
Source: Rummagene, which extracts columns of genes from supplementary tables. Genes are given as human symbols even where the study used another organism, and not in the table's order.

Column: NIHMS1775332-supplement-Supplementary_Table_3.xlsx-tauWT_vs_tauV337M-Gene
Caption: not promote cell death (Figure 4B). Biotinylated proteins enriched in neurons treated with KCl (**Table S3**)
Genes (1429): A2M AARS1 AASDHPPT ABAT ABI1 ABI2 ABLIM1 ACACA ACAP2 ACAT1 ACAT2 ACLY ACO2 ACOT7 ACOT9 ACP1 ACSBG1 ACSL3 ACSL4 ACSL6 ACTB ACTBL2 ACTC1 ACTG1 ACTN1 ACTN4 ACTR1A ACTR2 ACTR3 ADD1 ADD2 ADD3 ADGRG1 ADRM1 AFDN AFG3L2 AGAP1 AGAP3 AGK AGO1 AGPS AHCY AHCYL1 AHNAK AHSA1 AHSG AIFM1 AK1 AKR1B1 AKR1C1 AKR7A2 AKT2 ALB ALCAM ALDH1A1 ALDH1L1 ALDH2 ALDH4A1 ALDH5A1 ALDH6A1 ALDH7A1 ALDH9A1 ALDOA ALDOC ALYREF AMPH ANK2 ANKFY1 ANO6 ANP32A ANXA1 ANXA2 ANXA5 ANXA6 AP1B1 AP1G1 AP1M1 AP2A1 AP2A2 AP2B1 AP2M1 AP2S1 AP3B2 AP3D1 AP3S1 APBA1 APEX1 API5 APP ARCN1 ARF1 ARF4 ARF5 ARHGAP12 ARHGAP21 ARHGAP35 ARHGDIA ARL1 ARL3 ARL6IP1 ARL6IP5 ARL8A ARPC1A ARPC2 ARPC3 ARPC4 ARPC5 ARPP19 ASAH1 ATAD1 ATAT1 ATIC ATL1 ATOX1 ATP1A1 ATP1A2 ATP1A3 ATP1B1 ATP1B2 ATP1B3 ATP2A2 ATP2B1 ATP2B4 ATP5F1A ATP5F1B ATP5F1C ATP5F1D ATP5IF1 ATP5ME ATP5MF ATP5MG ATP5MK ATP5PB ATP5PD ATP5PF ATP5PO ATP6V0A1 ATP6V0C ATP6V0D1 ATP6V1A ATP6V1B2 ATP6V1C1 ATP6V1D ATP6V1E1 ATP6V1G1 ATP6V1H ATP8A1 ATP8B3 ATXN10 BABAM2 BAG3 BASP1 BCAP31 BCLAF1 BCS1L BIN1 BLMH BNC1 BOLA2 BRK1 BRSK1 BUD31 BZW1 C19orf53 C1QBP C3 CACNA2D1 CADM1 CADM2 CADM3 CADM4 CADPS CALB1 CALM3 CALR CALU CAMK2B CAMKV CAMSAP3 CAND1 CANX CAP1 CAP2 CAPN2 CAPNS1 CAPRIN1 CAPZA1 CAPZA2 CAPZB CARHSP1 CARM1 CARS1 CASK CBLN1 CBX3 CBX5 CCDC124 CCDC6 CCT2 CCT3 CCT4 CCT5 CCT6A CCT7 CCT8 CD200 CD276 CD81 CDC42 CDH2 CDK5 CDS2 CDV3 CEND1 CEP15 CEP170 CFL1 CHCHD1 CHCHD7 CHMP1A CHMP4B CHP1 CHTOP CIRBP CISD1 CKAP4 CKAP5 CKB CKMT1A CLASP1 CLASP2 CLIP2 CLTC CMAS CNBP CNDP2 CNN3 CNP CNR1 CNRIP1 CNTN1 CNTNAP2 COL18A1 COPA COPB1 COPB2 COPG1 COPS2 COPS3 COPS4 COPS5 COPS6 COPS7A COPS8 CORO1A CORO1B CORO1C CORO2B COX4I1 COX5A COX5B COX6B1 COX6C COX7A2 COX7C COXFA4 CPNE3 CPSF6 CPSF7 CPT1B CRBN CRIP2 CRIPT CRKL CRMP1 CS CSE1L CSNK1A1 CSNK1D CSNK2A1 CSNK2B CSRP1 CSTB CTBP2 CTNNA1 CTNNA2 CTNNB1 CTNND1 CTSD CTTN CUL3 CXADR CXCL12 CYB5A CYB5B CYB5R3 CYC1 CYCS CYFIP2 DAD1 DAG1 DBN1 DCLK1 DCLK2 DCTN2 DCX DDAH1 DDAH2 DDB1 DDOST DDX1 DDX17 DDX39B DDX3X DDX42 DDX5 DDX6 DEFB126 DENR DHCR7 DHRS7 DHX15 DHX36 DHX9 DIABLO DLG1 DMD DMXL2 DNAJA1 DNAJA2 DNAJB11 DNAJC5 DNAJC6 DNAJC8 DNM1 DNM1L DNM2 DNM3 DNPEP DPP7 DPYSL2 DPYSL3 DPYSL4 DPYSL5 DRG1 DSP DSTN DYNC1H1 DYNC1I2 DYNLL1 DYNLL2 DYNLRB1 ECHS1 EDF1 EDIL3 EEF1A1 EEF1A2 EEF1B2 EEF1D EEF1G EEF2 EHD1 EHD2 EIF1 EIF1AX EIF2S1 EIF2S2 EIF2S3 EIF3A EIF3B EIF3C EIF3D EIF3E EIF3F EIF3G EIF3H EIF3I EIF3J EIF3K EIF3L EIF3M EIF4A1 EIF4A2 EIF4B EIF4E EIF4G1 EIF4H EIF5 EIF5A EIF5B ELAVL2 ELOB ELOC EMC1 EMC2 EML4 ENAH ENO1 ENO2 ENO3 ENY2 EPB41 EPB41L1 EPB41L3 EPHB2 ERC1 ERGIC1 ERH ERP29 ERP44 ETFA EWSR1 EZR FABP5 FABP7 FAM32A FARP1 FARSA FARSB FASN FAU FBL FBLL1 FBXO2 FBXO21 FDPS FH FHL1 FIBP FKBP1A FKBP2 FKBP3 FKBP4 FLII FLNA FLNB FLNC FNBP1L FRG1 FSCN1 FSD1 FSD1L FUS FXR1 FXYD6 FXYD7 G3BP1 G3BP2 G6PD GABARAPL2 GANAB GAP43 GAPDH GART GC GDAP1 GDAP1L1 GDI1 GDI2 GDPD1 GET3 GFAP GIT1 GLG1 GLIPR2 GLOD4 GLRX3 GLUD1 GLUL GLYR1 GNA11 GNA13 GNA14 GNAI1 GNAI2 GNAO1 GNAQ GNAS GNAZ GNB1 GNB2 GNG2 GNG5 GOT1 GOT2 GPC2 GPHN GPI GPM6A GPM6B GPS1 GPX4 GRB2 GSK3B GSN GSPT1 GSPT2 GSTA3 GSTM1 GSTM5 GSTP1 GTF2B GTF2F2 GTF2I H1-10 H1-2 H1-5 H2AC14 H2AC20 H2AZ2 H2BC14 H2BC21 H2BC26 H3-3A H4C1 HACD3 HADHA HADHB HAGH HBB HDGF HDGFL3 HDX HEPACAM HGS HINT1 HINT3 HK1 HMGA1 HMGB1 HMGB3 HMGCS1 HMGN1 HMGN2 HMGN4 HNRNPA0 HNRNPA1 HNRNPA2B1 HNRNPA3 HNRNPC HNRNPD HNRNPDL HNRNPF HNRNPH1 HNRNPH2 HNRNPH3 HNRNPK HNRNPL HNRNPM HNRNPR HNRNPU HNRNPUL2 HP1BP3 HPCAL1 HRAS HRNR HSD17B10 HSD17B12 HSD17B4 HSDL1 HSP90AA1 HSP90AB1 HSP90B1 HSPA12A HSPA12B HSPA1B HSPA4 HSPA4L HSPA5 HSPA6 HSPA8 HSPA9 HSPB1 HSPD1 HSPE1 HSPH1 HYOU1 IDH1 IDH2 IDH3A IDH3B IER5L IGHMBP2 ILF2 ILF3 IMMT IMPDH2 INA IPO5 IPO7 IPO9 IRGQ ISLR2 ISYNA1 ITGB1 ITIH2 IVNS1ABP JAK1 JAKMIP1 JAM3 JPT1 JUP KATNA1 KATNAL2 KCTD12 KDM6A KHDRBS1 KHSRP KIF1A KIF21A KIF21B KIF2A KIF3A KIF3B KIF5B KIF5C KLC1 KLC2 KPNB1 KRAS KRT1 KRT10 KRT14 KRT2 KRT5 KRT6A KRT9 L1CAM LAMA1 LAMP1 LANCL1 LANCL2 LAP3 LASP1 LDHA LDHB LETM1 LGALS1 LIN7A LIN7C LINGO1 LLGL1 LPCAT1 LRCH3 LRPPRC LRRC47 LRRC59 LRRFIP1 LRRFIP2 LSAMP LSM14A LSM14B LSM3 LSM4 LTF LUC7L LUC7L2 MACROH2A1 MACROH2A2 MAGEA4 MAGED2 MANF MAOA MAOB MAP1B MAP1LC3A MAP1LC3B MAP2 MAP2K2 MAP3K7 MAP4 MAP4K4 MAP6 MAP7 MAP7D2 MAPK1 MAPRE1 MAPRE2 MAPRE3 MAPT MARCKS MARCKSL1 MARK2 MARK3 MAT2A MATR3 MBLAC2 MBP MCRIP1 MCTP1 MDH1 MDH2 ME1 ME2 MFAP1 MGST1 MGST3 MIF MLEC MOB2 MORF4L2 MPC2 MPP2 MPRIP MPZL1 MRPL14 MRPL16 MRPL33 MRPL34 MRPL40 MRPL46 MRPL48 MRPL55 MRPL9 MSN MT-ATP6 MT-CO2 MT1E MTCH2 MTCL3 MTIF3 MTMR14 MTPN MXRA7 MYH10 MYH14 MYH2 MYH9 MYL1 MYL12A MYL6 MYO18A MYO1D MYO5A MYO5C MYO6 NAA15 NACA NAP1L1 NAP1L4 NAPA NAPB NAPG NARS1 NCAM1 NCAM2 NCDN NCKAP1 NDFIP1 NDRG2 NDRG4 NDUFA5 NDUFA9 NDUFAB1 NDUFB10 NDUFB9 NDUFS1 NDUFS3 NDUFS5 NEBL NECAP1 NEDD4L NEDD8 NEFL NEFM NEGR1 NEO1 NFASC NIPSNAP1 NIPSNAP2 NME1 NME2 NNT NONO NOVA1 NOVA2 NPEPPS NPM1 NPTN NQO1 NRBP1 NRCAM NRXN1 NRXN2 NSF NSFL1C NT5C2 NTM NUCB1 NUCKS1 NUCLEOLIN NUDC NUDT21 NUFIP2 NUMB NUTF2 OAT OCIAD2 ODR4 OGA OLA1 OPA1 OPLAH OPTN OTUB1 OXCT1 OXSR1 P4HB PA2G4 PABPC1 PACS1 PACSIN2 PAFAH1B1 PAFAH1B2 PAFAH1B3 PAICS PAK2 PALM PANK4 PARK7 PARP1 PCBP1 PCBP2 PCDH1 PCDH7 PCDHGB5 PCMT1 PCP4 PCYOX1 PDAP1 PDCD5 PDCD6 PDGFA PDHA1 PDHB PDIA3 PDIA6 PDLIM4 PEA15 PEBP1 PELO PFDN1 PFDN2 PFDN5 PFKFB2 PFKFB3 PFKL PFKM PFKP PFN1 PFN2 PGAM1 PGD PGK1 PGM1 PGM2L1 PGM3 PGPEP1 PHB2 PHGDH PHPT1 PHYHIPL PIN1 PIN4 PIP4K2B PIP5K1A PIP5K1C PITHD1 PITPNA PKM PLCB4 PLD3 PLEC PLPP3 PLPPR3 PLXNA1 PLXNA4 PNP POLDIP3 POR PPA1 PPFIA3 PPIA PPIB PPM1A PPM1B PPM1E PPP1CA PPP1CB PPP1CC PPP1R12A PPP1R2B PPP1R9B PPP2CA PPP2R1A PPP2R2A PPP2R5D PPP2R5E PPP3CA PPP3CB PPP3R1 PPP5C PRAF2 PRDX1 PRDX2 PRDX3 PRDX4 PRDX5 PRDX6 PRKACA PRKACB PRKACG PRKAR2A PRKAR2B PRKCB PRKCSH PRKRA PRMT1 PRMT5 PRNP PRPF31 PRPS1 PRRT2 PRSS3 PRXL2A PSAT1 PSIP1 PSMA1 PSMA2 PSMA3 PSMA4 PSMA5 PSMA6 PSMA7 PSMB1 PSMB2 PSMB3 PSMB4 PSMB5 PSMB6 PSMB7 PSMC1 PSMC2 PSMC3 PSMC4 PSMC5 PSMC6 PSMD1 PSMD10 PSMD11 PSMD12 PSMD13 PSMD14 PSMD2 PSMD3 PSMD4 PSMD6 PSMD7 PSMD8 PSME1 PSPC1 PTBP1 PTBP2 PTGES3 PTMA PTN PTP4A1 PTPN1 PTPN11 PTPRS PTS PUF60 PURA PURB PYCR1 PYGB QDPR RAB10 RAB11A RAB11B RAB13 RAB14 RAB18 RAB1A RAB1B RAB21 RAB22A RAB23 RAB2A RAB35 RAB3A RAB3B RAB3C RAB3D RAB5A RAB5B RAB5C RAB6A RAB6B RAB7A RABGAP1 RAC1 RAC3 RACK1 RAD23B RALA RAN RANBP1 RAP1A RAP1B RAP1GDS1 RARS1 RBBP4 RBIS RBM10 RBM3 RBM39 RBM6 RBMX RBX1 RCN1 RCN2 RDH11 RDX REEP1 RHOA RHOB RNH1 RO60 ROBO1 RPL10 RPL10A RPL11 RPL12 RPL13 RPL13A RPL14 RPL15 RPL17 RPL18A RPL19 RPL21 RPL22 RPL22L1 RPL23 RPL23A RPL24 RPL26 RPL27 RPL27A RPL28 RPL3 RPL30 RPL31 RPL32 RPL34 RPL35 RPL35A RPL36 RPL37A RPL38 RPL4 RPL5 RPL6 RPL7 RPL8 RPL9 RPLP0 RPLP2 RPN1 RPN2 RPP38 RPS10 RPS11 RPS12 RPS13 RPS14 RPS15 RPS15A RPS16 RPS17 RPS18 RPS19 RPS2 RPS20 RPS23 RPS24 RPS25 RPS26 RPS27 RPS27A RPS27L RPS28 RPS29 RPS3 RPS3A RPS4X RPS5 RPS6 RPS7 RPS8 RPS9 RPSA RTCB RTN1 RTN3 RTN4 RTRAF RUFY3 RUVBL1 RUVBL2 S100A13 S100A16 S100A6 S100B SACM1L SAE1 SARNP SART1 SBDS SBF1 SCAMP1 SCAMP5 SCARB2 SCCPDH SCN7A SCRN1 SCYL2 SDHB SEC13 SEC22B SEC23A SEC24C SEC31A SEC61B SEC62 SEC63 SEL1L SEPHS1 SEPTIN11 SEPTIN2 SEPTIN3 SEPTIN4 SEPTIN5 SEPTIN6 SEPTIN7 SEPTIN8 SEPTIN9 SERBP1 SERPINE2 SERPINH1 SESTD1 SET SF1 SF3A1 SF3A3 SFN SFPQ SFRP1 SFXN1 SFXN3 SFXN5 SGTA SH3GLB1 SH3GLB2 SHOC2 SHROOM3 SHTN1 SKP1 SLAIN2 SLC1A2 SLC1A3 SLC25A1 SLC25A11 SLC25A12 SLC25A22 SLC25A3 SLC25A4 SLC25A5 SLC25A6 SLC27A1 SLC2A1 SLC39A6 SLC3A2 SLC4A4 SLIRP SLITRK5 SMAP1 SNAP25 SNAP91 SNCA SNCB SNCG SND1 SNPH SNRNP70 SNRPA SNRPC SNRPD1 SNRPD2 SNRPD3 SNRPE SNRPF SNRPG SNRPN SNX2 SNX5 SOD1 SORBS1 SPARC SPCS3 SPIN1 SPIN2B SPIN3 SPIN4 SPINDOC SPTAN1 SPTBN1 SPTBN2 SPTBN4 SRGAP2 SRI SRP14 SRP72 SRP9 SRRT SRSF1 SRSF2 SRSF3 SRSF7 SSBP1 SSR4 ST13 STAM STAT3 STIP1 STK31 STK38 STK38L STMN1 STMN2 STRAP STT3A STT3B STX12 STX1B STX7 STXBP1 SUB1 SUCLA2 SUCLG1 SUMO2 SV2A SV2B SYN1 SYNCRIP SYNGR3 SYNJ1 SYNPO2 SYP SYT1 SYT2 SYT6 SYT7 TAB1 TAB2 TAB3 TAF15 TAGLN TAGLN3 TALDO1 TAOK1 TARDBP TBC1D10B TBC1D24 TBCA TBCB TCP1 TFAM TFG TFRC THRAP3 THSD7A THY1 TIMM13 TJP2 TJP3 TKT TLE3 TLN1 TMA7 TMCO1 TMED10 TMED2 TMED4 TMED9 TMEFF1 TMEM258 TMEM33 TMEM35A TMEM43 TMOD2 TMOD3 TMPO TMPRSS13 TMSB10 TMSB4X TMX4 TNIK TNPO1 TNRC6B TOLLIP TOM1L2 TOMM20 TOMM22 TOMM40 TOMM70 TOP1 TOP3A TP53I11 TPI1 TPM1 TPM2 TPM3 TPM4 TPP2 TPPP TPT1 TRAP1 TRIM2 TRIM21 TRIM28 TRIM3 TRMT10C TSC22D1 TSLIG3B TSN TTC9 TTLL11 TTN TUBA1A TUBA1B TUBA1C TUBA4A TUBB TUBB2A TUBB2B TUBB3 TUBB4A TUBB4B TUBB6 TUBB8 TUFM TWF1 TXN TXNDC12 TYMS U2AF1 U2AF2 UBA1 UBA52 UBAP2L UBE2D2 UBE2N UBE2O UBE2V2 UBQLN1 UBQLN2 UBXN4 UCHL1 UGGT1 UGP2 UQCC1 UQCR10 UQCRC1 UQCRC2 UQCRH USO1 USP14 USP15 USP5 VAMP2 VANGL2 VAPA VAPB VAT1 VAT1L VBP1 VCL VCP VDAC1 VDAC2 VDAC3 VIM VPS16 VPS26B VPS28 VPS29 VPS33A VPS35 VTA1 WARS1 WASF1 WASF3 WBP11 WDR1 WDR17 WDR37 WDR47 WDR7 WDR77 XPNPEP1 XPO1 XPO6 XRCC5 XRCC6 YARS1 YKT6 YTHDF1 YWHAB YWHAE YWHAG YWHAH YWHAQ YWHAZ ZC2HC1A ZC3H15 ZNF706 ZRANB2

Column: NIHMS1775332-supplement-Supplementary_Table_3.xlsx-tauWT_vs_tauP301L-Gene
Caption: not promote cell death (Figure 4B). Biotinylated proteins enriched in neurons treated with KCl (**Table S3**)
Genes (1371): A2M AARS1 AASDHPPT ABI1 ABI2 ABLIM1 ABLIM3 ACACA ACAP2 ACAT1 ACAT2 ACLY ACO2 ACOT7 ACOT9 ACP1 ACSBG1 ACSL3 ACSL4 ACSL6 ACTB ACTBL2 ACTC1 ACTG1 ACTN1 ACTN4 ACTR1A ACTR2 ACTR3 ADD1 ADD2 ADD3 ADRM1 AFDN AFG3L2 AGAP1 AGAP3 AGK AGO1 AGPS AHCY AHCYL1 AHNAK AHSA1 AHSG AIFM1 AK1 AKR1B1 AKR1C1 AKR7A2 AKT2 ALB ALCAM ALDH1A1 ALDH1L1 ALDH2 ALDH4A1 ALDH5A1 ALDH6A1 ALDH7A1 ALDOA ALDOC ALYREF AMPH ANK2 ANKFY1 ANO6 ANP32A ANXA1 ANXA2 ANXA5 ANXA6 AP1B1 AP1G1 AP1M1 AP2A1 AP2A2 AP2B1 AP2M1 AP2S1 AP3B2 AP3D1 AP3S1 APBA1 APEX1 API5 APP ARCN1 ARF1 ARF4 ARF5 ARHGAP12 ARHGAP21 ARHGAP35 ARHGDIA ARL1 ARL3 ARL6IP1 ARL6IP5 ARL8A ARPC1A ARPC2 ARPC3 ARPC4 ARPC5 ARPP19 ASAH1 ATAD1 ATAT1 ATIC ATL1 ATOX1 ATP1A1 ATP1A2 ATP1A3 ATP1B1 ATP1B2 ATP1B3 ATP2A2 ATP2B1 ATP5F1A ATP5F1B ATP5F1C ATP5F1D ATP5IF1 ATP5ME ATP5MF ATP5MG ATP5PB ATP5PD ATP5PF ATP5PO ATP6V0A1 ATP6V0C ATP6V0D1 ATP6V1A ATP6V1B2 ATP6V1C1 ATP6V1D ATP6V1E1 ATP6V1G1 ATP6V1H ATP8A1 ATP8B3 ATXN10 BAG3 BASP1 BCAP31 BCLAF1 BCS1L BIN1 BLMH BNC1 BOLA2 BRK1 BRSK1 BUD31 BZW1 C19orf53 C1QBP C3 CACNA2D1 CADM1 CADM2 CADM3 CADPS CALB1 CALM3 CALR CALU CAMK2B CAMKV CAMSAP3 CAND1 CANX CAP1 CAP2 CAPN2 CAPNS1 CAPRIN1 CAPZA1 CAPZA2 CAPZB CARHSP1 CARM1 CARS1 CASK CBLN1 CBX3 CCDC124 CCDC6 CCT2 CCT3 CCT4 CCT5 CCT6A CCT7 CCT8 CD200 CD81 CDC42 CDH2 CDK5 CDS2 CEP15 CEP170 CFL1 CFL2 CHCHD1 CHCHD7 CHMP1A CHMP4B CHP1 CHTOP CIRBP CISD1 CKAP4 CKAP5 CKB CKMT1A CLASP2 CLIP2 CLTC CMAS CMC1 CNBP CNDP2 CNN3 CNP CNR1 CNRIP1 CNTN1 CNTNAP2 COL18A1 COPA COPB1 COPB2 COPG1 COPS2 COPS3 COPS4 COPS5 COPS6 COPS8 COPZ1 CORO1A CORO1B CORO1C COX4I1 COX5A COX5B COX6B1 COX6C COX7A2 COX7C COXFA4 CPNE3 CPSF6 CPSF7 CRIP1 CRIP2 CRIPT CRKL CRMP1 CS CSE1L CSNK1A1 CSNK1D CSNK2A1 CSNK2B CSRP1 CSTB CTNNA1 CTNNA2 CTNNB1 CTNND1 CTNND2 CTTN CXADR CXCL12 CYB5A CYB5B CYB5R3 CYC1 CYCS CYFIP2 CYRIB DAD1 DAG1 DBN1 DCD DCLK1 DCP2 DCTN2 DCX DDAH1 DDAH2 DDB1 DDOST DDX1 DDX17 DDX39B DDX3X DDX42 DDX5 DDX6 DEFB126 DENR DHCR7 DHRS7 DHX15 DHX36 DHX9 DIABLO DLG1 DMD DNAJA1 DNAJA2 DNAJB11 DNAJC5 DNAJC6 DNAJC8 DNM1 DNM1L DNM2 DNM3 DNPEP DPP7 DPYSL2 DPYSL3 DPYSL4 DPYSL5 DRG1 DSP DSTN DYNC1H1 DYNC1I2 DYNLL1 DYNLL2 DYNLRB1 ECHS1 EDF1 EDIL3 EEF1A1 EEF1A2 EEF1B2 EEF1D EEF1G EEF2 EHD1 EHD2 EIF1 EIF1AX EIF2S1 EIF2S2 EIF2S3 EIF3A EIF3B EIF3C EIF3D EIF3E EIF3F EIF3G EIF3H EIF3I EIF3J EIF3K EIF3L EIF3M EIF4A1 EIF4B EIF4E EIF4G1 EIF4H EIF5 EIF5A EIF5B ELAVL2 ELAVL4 ELOB ELOC EMC1 EMC2 EML4 ENAH ENO1 ENO2 ENO3 EPB41 EPB41L1 EPB41L2 EPB41L3 EPHB2 ERC1 ERGIC1 ERH ERP44 ETFA EWSR1 EZR FABP5 FABP7 FAM32A FARP1 FARSA FARSB FASN FAU FBL FBLL1 FBXO2 FBXO21 FDPS FH FHL1 FIBP FKBP2 FKBP3 FKBP4 FLII FLNA FLNB FLNC FNBP1L FRG1 FSCN1 FSD1 FSD1L FSIP2 FUS FXR1 FXYD6 G3BP1 G3BP2 G6PD GABARAPL2 GANAB GAP43 GAPDH GART GC GDA GDAP1 GDAP1L1 GDI1 GDI2 GDPD1 GET3 GFAP GIT1 GLG1 GLIPR2 GLRX3 GLUD1 GLUL GLYR1 GNA13 GNA14 GNAI1 GNAI2 GNAI3 GNAO1 GNAQ GNAS GNAZ GNB1 GNB2 GNG2 GNG5 GOT1 GOT2 GPC2 GPHN GPI GPM6A GPM6B GPS1 GPX4 GRB2 GSK3B GSN GSPT1 GSPT2 GSTA3 GSTA5 GSTM1 GSTM5 GSTP1 GTF2B GTF2I H1-2 H2AC14 H2AC20 H2AZ2 H2BC14 H2BC21 H2BC26 H3-3A H4C1 HACD3 HADHA HADHB HAGH HBB HDGFL3 HDX HEPACAM HGS HINT1 HINT3 HK1 HMGA1 HMGA2 HMGB1 HMGB3 HMGCS1 HMGN1 HMGN2 HMGN4 HNRNPA0 HNRNPA1 HNRNPA2B1 HNRNPA3 HNRNPC HNRNPD HNRNPDL HNRNPF HNRNPH1 HNRNPH2 HNRNPH3 HNRNPK HNRNPL HNRNPM HNRNPU HP1BP3 HPRT1 HRAS HRNR HSD17B10 HSD17B12 HSD17B4 HSDL1 HSP90AA1 HSP90AB1 HSP90B1 HSPA12A HSPA1B HSPA4 HSPA4L HSPA5 HSPA6 HSPA8 HSPA9 HSPB1 HSPD1 HSPE1 HSPH1 HTATSF1 HYOU1 IDH1 IDH2 IDH3A IDH3B IGHMBP2 ILF2 ILF3 IMMT IMPDH2 INA IPO5 IPO7 IPO9 IRGQ ISLR2 ISYNA1 ITGB1 ITIH2 IVNS1ABP JAK1 JAKMIP1 JAM3 JPT1 JUP KATNA1 KATNAL2 KCTD12 KHDRBS1 KHSRP KIF1A KIF21A KIF2A KIF3A KIF5B KIF5C KLC1 KLC2 KPNB1 KRAS KRT1 KRT10 KRT14 KRT16 KRT2 KRT5 KRT6A KRT9 L1CAM LAMA1 LANCL1 LAP3 LARP1 LASP1 LDHA LDHB LETM1 LGALS1 LIN7A LIN7C LLGL1 LPCAT1 LRCH3 LRPPRC LRRC47 LRRC59 LRRFIP1 LRRFIP2 LSM12 LSM14A LSM14B LSM3 LTF LUC7L2 MACROH2A1 MACROH2A2 MAGEA4 MAGED2 MANF MAOA MAOB MAP1B MAP1LC3A MAP1LC3B MAP2 MAP2K2 MAP3K7 MAP4 MAP4K4 MAP6 MAP7 MAP7D2 MAPK1 MAPRE1 MAPRE2 MAPRE3 MAPT MARCKS MARCKSL1 MARK2 MARK3 MAT2A MATR3 MBLAC2 MBP MCRIP1 MCTP1 MDH1 MDH2 ME1 MESD MFAP1 MIF MLEC MOB2 MORF4L2 MPC2 MPP2 MPRIP MPZL1 MRPL14 MRPL16 MRPL33 MRPL34 MRPL40 MRPL46 MRPL48 MRPL55 MRPL9 MSN MT-ATP6 MT-CO2 MT1E MTCH2 MTCL3 MTIF3 MTMR14 MTPN MXRA7 MYH10 MYH14 MYH2 MYH9 MYL1 MYL12A MYL6 MYO18A MYO1D MYO5A MYO5C MYO6 NAA15 NACA NAP1L1 NAP1L4 NAPA NAPB NAPG NARS1 NCAM1 NCAM2 NCDN NCKAP1 NDFIP1 NDRG2 NDUFA10 NDUFA5 NDUFA8 NDUFA9 NDUFAB1 NDUFB10 NDUFS1 NDUFS3 NDUFS4 NDUFS5 NECAP1 NECTIN1 NEDD4L NEDD8 NEFL NEFM NEO1 NF2 NFASC NIPSNAP1 NIPSNAP2 NME1 NME2 NNT NONO NOVA1 NPEPPS NPM1 NPTN NQO1 NRBP1 NRCAM NRXN1 NRXN2 NSF NSFL1C NT5C2 NTM NUCB1 NUCLEOLIN NUDC NUDT21 NUFIP2 NUMB NUTF2 OAT OCIAD2 ODR4 OGA OLA1 OPA1 OPLAH OPTN OTUB1 OXCT1 OXSR1 P4HB PA2G4 PABPC1 PACS1 PACSIN2 PAFAH1B1 PAFAH1B2 PAFAH1B3 PAICS PAK2 PALM PANK4 PARK7 PARP1 PBDC1 PCBP1 PCBP2 PCDH1 PCDH10 PCDH7 PCDHGB5 PCMT1 PCP4 PCYOX1 PDAP1 PDCD5 PDGFA PDHA1 PDHB PDIA3 PDIA6 PDLIM4 PEA15 PEBP1 PFDN1 PFDN2 PFDN5 PFKFB2 PFKFB3 PFKL PFKM PFKP PFN1 PFN2 PGAM1 PGD PGK1 PGM1 PGM2L1 PGM3 PGPEP1 PGRMC1 PHB2 PHGDH PIN1 PIN4 PIP4K2B PIP5K1A PIP5K1C PITPNA PKM PLCB4 PLD3 PLEC PLPP3 PLPPR3 PLXNA1 PNP POLDIP3 POR PPA1 PPFIA3 PPIA PPIB PPM1A PPM1B PPP1CA PPP1CB PPP1CC PPP1R12A PPP1R2B PPP1R9B PPP2CA PPP2R1A PPP2R2A PPP2R5D PPP2R5E PPP3CB PPP3R1 PPP5C PRAF2 PRDX1 PRDX2 PRDX3 PRDX4 PRDX5 PRDX6 PRKACA PRKACB PRKAR2A PRKAR2B PRKCB PRKCSH PRKRA PRMT1 PRMT5 PRNP PRPF31 PRPS1 PRRT2 PRSS3 PRXL2A PSAT1 PSIP1 PSMA1 PSMA2 PSMA3 PSMA4 PSMA5 PSMA6 PSMA7 PSMB1 PSMB2 PSMB3 PSMB4 PSMB5 PSMB6 PSMB7 PSMC1 PSMC2 PSMC3 PSMC4 PSMC5 PSMC6 PSMD1 PSMD10 PSMD11 PSMD12 PSMD13 PSMD14 PSMD2 PSMD3 PSMD4 PSMD6 PSMD7 PSME1 PSPC1 PTBP2 PTGES3 PTMA PTN PTP4A1 PTPN1 PTPN11 PTPRS PTS PUF60 PURA PURB PYCR1 PYGB QDPR QKI RAB10 RAB11A RAB13 RAB14 RAB18 RAB1A RAB1B RAB21 RAB22A RAB23 RAB2A RAB35 RAB3A RAB3C RAB3D RAB5A RAB5B RAB5C RAB6A RAB6B RAB7A RABGAP1 RAC1 RAC3 RACK1 RALA RAN RANBP1 RAP1A RAP1B RAP1GDS1 RBBP4 RBIS RBM10 RBM14 RBM3 RBM39 RBM6 RBMX RBX1 RCN1 RCN2 RDX REEP1 RHOA RHOB RNH1 RO60 ROBO1 RPL10 RPL10A RPL11 RPL12 RPL13 RPL13A RPL14 RPL15 RPL17 RPL18A RPL19 RPL21 RPL22 RPL22L1 RPL23 RPL23A RPL24 RPL26 RPL27 RPL27A RPL28 RPL3 RPL30 RPL31 RPL32 RPL34 RPL35 RPL35A RPL38 RPL5 RPL6 RPL7 RPL7A RPL8 RPL9 RPLP0 RPLP2 RPN1 RPN2 RPP38 RPS10 RPS11 RPS12 RPS13 RPS14 RPS15 RPS15A RPS16 RPS17 RPS18 RPS19 RPS2 RPS20 RPS23 RPS24 RPS25 RPS26 RPS27 RPS27A RPS27L RPS28 RPS29 RPS3 RPS3A RPS4X RPS5 RPS6 RPS7 RPS8 RPS9 RPSA RTCB RTN1 RTN3 RTN4 RTRAF RUFY3 RUVBL1 RUVBL2 S100A13 S100A16 S100A6 S100B SACM1L SAE1 SARNP SART1 SBDS SBF1 SCAMP1 SCAMP5 SCARB2 SCCPDH SCD SCN7A SCRN1 SCYL2 SDHB SEC13 SEC22B SEC23A SEC31A SEC61B SEC62 SEPHS1 SEPTIN11 SEPTIN2 SEPTIN3 SEPTIN4 SEPTIN5 SEPTIN6 SEPTIN7 SEPTIN8 SEPTIN9 SERBP1 SERPINH1 SESTD1 SET SF3A2 SF3A3 SFN SFPQ SFRP1 SFXN1 SFXN3 SFXN5 SGTA SH3GLB1 SH3GLB2 SHOC2 SHROOM3 SHTN1 SKP1 SLAIN2 SLC1A2 SLC1A3 SLC25A1 SLC25A11 SLC25A12 SLC25A13 SLC25A22 SLC25A3 SLC25A4 SLC25A5 SLC25A6 SLC27A1 SLC2A1 SLC39A6 SLC3A2 SLC4A4 SLIRP SMAP1 SMU1 SNAP25 SNAP91 SNCA SNCB SNCG SND1 SNPH SNRNP70 SNRPA SNRPC SNRPD1 SNRPD2 SNRPD3 SNRPE SNRPF SNRPG SNRPN SNX2 SOD1 SORBS1 SPARC SPCS3 SPIN1 SPIN2B SPIN3 SPIN4 SPINDOC SPTAN1 SPTBN1 SPTBN2 SRI SRP14 SRP9 SRRT SRSF1 SRSF2 SRSF3 SRSF7 SSBP1 ST13 STAM STAT3 STIP1 STK31 STK38 STK38L STMN1 STMN2 STRAP STT3A STT3B STX12 STX1B STX7 STXBP1 SUB1 SUCLA2 SUCLG1 SUMO2 SV2A SV2B SYN1 SYNCRIP SYNGR3 SYNJ1 SYNPO2 SYNRG SYP SYT1 SYT2 SYT6 TAB1 TAB2 TAB3 TAF15 TAGLN3 TALDO1 TAOK1 TARDBP TBC1D10B TBCA TBCB TCP1 TFAM TFG TFRC THRAP3 THSD7A THY1 TIMM13 TJP2 TJP3 TKT TLE3 TLN1 TMA7 TMCO1 TMED10 TMED2 TMED9 TMEFF1 TMEM258 TMEM33 TMEM35A TMEM43 TMOD2 TMOD3 TMPO TMPRSS13 TMSB10 TMSB4X TNIK TNPO1 TNRC6B TOLLIP TOM1L2 TOMM22 TOMM40 TOMM70 TOP1 TOP3A TP53I11 TPI1 TPM1 TPM2 TPM3 TPM4 TPP2 TPPP TPT1 TRA2A TRAP1 TRIM2 TRIM21 TRIM23 TRIM28 TRIM3 TRMT10C TSC22D1 TSLIG3B TSN TTC9 TTLL11 TTN TUBA1A TUBA1B TUBA1C TUBA4A TUBB TUBB2A TUBB2B TUBB3 TUBB4A TUBB4B TUBB6 TUBB8 TUFM TWF1 TXN TXNDC12 U2AF1 U2AF2 UBA1 UBA52 UBAP2L UBE2D2 UBE2M UBE2N UBE2O UBE2V2 UBQLN1 UBQLN2 UBXN4 UCHL1 UGGT1 UGP2 UQCC1 UQCR10 UQCRC1 UQCRC2 USP14 USP15 USP5 VAMP2 VAPA VAPB VAT1 VAT1L VBP1 VCL VCP VDAC1 VDAC2 VDAC3 VIM VPS16 VPS26B VPS28 VPS29 VPS35 VTA1 WARS1 WASF1 WASF3 WDR1 WDR17 WDR37 WDR47 WDR7 WDR77 XPNPEP1 XPO1 XPO6 XRCC5 XRCC6 YARS1 YTHDF1 YWHAB YWHAE YWHAG YWHAH YWHAQ YWHAZ ZC2HC1A ZC3H15 ZNF706 ZRANB2

Column: NIHMS1775332-supplement-Supplementary_Table_3.xlsx-Figure_5D-Enriched_in_WT_vs_VM-GOTerm
Caption: not promote cell death (Figure 4B). Biotinylated proteins enriched in neurons treated with KCl (**Table S3**)
Genes (183): ACAP2 ACOT9 ACTN1 ADD3 AHNAK ALDH1L1 ALDH2 ALDH4A1 ALDH6A1 ALDH9A1 ANK2 ANO6 ANXA2 ANXA6 ARF5 ATP1A2 ATP1B2 ATP5F1C ATP5IF1 ATP5ME ATP5PO ATP6V0D1 BAG3 BCS1L CADPS CALB1 CALR CAPN2 CHCHD7 CHMP4B CKB CNN3 COX6B1 COX7C COXFA4 CSRP1 CTNNA1 CXCL12 CYC1 CYCS DDX3X DLG1 EHD2 EIF1 EIF2S3 EIF4H EIF5B EMC1 EZR FBXO2 FIBP FLNA FLNC FSD1L G3BP1 GLG1 GLIPR2 GNG5 GSTM1 GSTM5 H3-3A H4C1 HADHA HADHB HEPACAM HNRNPA2B1 HNRNPA3 HNRNPH3 HSPB1 HSPD1 JAM3 LINGO1 LLGL1 LRCH3 MACROH2A1 MACROH2A2 MAOA MAOB MARK2 MBP MGST1 MOB2 MPC2 MRPL14 MRPL40 MT1E MTCH2 MYO6 NDUFAB1 NDUFS5 NEBL NPM1 NQO1 NTM NUFIP2 NUMB OPLAH OXCT1 PCDHGB5 PDHB PDLIM4 PEA15 PFKFB3 PLPP3 PPIB PRKRA PSAT1 PTPN1 RAB22A RPL10 RPL10A RPL11 RPL12 RPL14 RPL15 RPL18A RPL19 RPL22L1 RPL23 RPL27A RPL28 RPL30 RPL34 RPL36 RPL38 RPL4 RPL6 RPL7 RPL9 RPLP0 RPLP2 RPS10 RPS14 RPS16 RPS18 RPS19 RPS20 RPS26 RPS5 RPS6 RPS7 RPS8 S100A13 S100A16 S100A6 SCN7A SERPINE2 SERPINH1 SF3A3 SLC1A3 SLC25A4 SLC25A5 SLC25A6 SLC2A1 SLC39A6 SNX5 SORBS1 SPARC STK38 STT3B SUCLG1 TAGLN TFAM TFRC THY1 TIMM13 TLN1 TMOD3 TNRC6B TOLLIP TOM1L2 TOMM40 TRIM21 TRMT10C TTC9 TUBA4A TYMS UBXN4 UQCC1 UQCRC1 UQCRH YKT6 YTHDF1

Column: NIHMS1775332-supplement-Supplementary_Table_3.xlsx-Figure_5E-Enriched_in_WT_vs_PL-GOTerm
Caption: not promote cell death (Figure 4B). Biotinylated proteins enriched in neurons treated with KCl (**Table S3**)
Genes (108): ACO2 ACOT9 ADD3 AFG3L2 AGO1 AHNAK ALDH6A1 ANK2 ARF5 ARL3 ARL6IP1 ARPP19 BAG3 BCS1L BRSK1 CADPS CBX3 CFL2 CHCHD7 CHMP4B COPZ1 CRIP1 CS CYCS CYRIB DCP2 EIF2S3 EIF4H EMC1 ETFA FIBP FSD1L FSIP2 G3BP1 GART GSTM1 HNRNPA2B1 HNRNPA3 HNRNPF HPRT1 HSPD1 HTATSF1 ILF3 IMMT JAM3 LRCH3 LRRC59 MACROH2A1 MAP2K2 MARK2 MESD MRPL40 NAP1L1 NDRG2 NDUFA10 NDUFA8 NF2 NONO NUFIP2 OPLAH PACSIN2 PANK4 PARP1 PDCD5 PLPP3 PRKRA PTBP2 PTP4A1 PTPN1 QDPR RAB13 RAB22A RAN RANBP1 RBM14 RPL15 RPL19 RPL5 RPL6 RPLP0 RPS12 RPS15A RPS26 SARNP SCN7A SEC13 SEC61B SEPHS1 SERPINH1 SF3A3 SFPQ SH3GLB2 SLC25A13 SMU1 SNRPD1 SORBS1 THY1 TMCO1 TMEM43 TNIK TOLLIP TOM1L2 TOMM40 TPT1 TUBA4A UBXN4 UQCC1 YTHDF1

Column: NIHMS1775332-supplement-Supplementary_Table_3.xlsx-Fig_S5C_Enriched_V337M_vs_WT-GOTerm
Caption: not promote cell death (Figure 4B). Biotinylated proteins enriched in neurons treated with KCl (**Table S3**)
Genes (69): ACAT2 ADD2 ADGRG1 ALYREF ATP2B4 ATP8B3 BABAM2 BOLA2 CARS1 CD276 CHTOP CORO1A CPSF7 CPT1B CRBN CTBP2 CUL3 CXADR DCLK2 DMD DMXL2 FABP7 FASN FAU FBLL1 GLOD4 H1-10 H1-5 HINT3 HMGB3 JAKMIP1 JUP KCTD12 KIF21B LAMP1 LPCAT1 LSM4 LUC7L MAP7D2 NDRG4 NEGR1 NEO1 NOVA2 NUCKS1 PHPT1 PLCB4 POLDIP3 PRKACG RAB3B RAB3C RBM10 RCN1 RPL23A RPS3A SEC24C SEL1L SF3A1 SLITRK5 SPIN3 SPINDOC SRP9 SYNPO2 TBC1D24 TCP1 TMED4 TMPO U2AF1 U2AF2 XRCC6

Column: NIHMS1775332-supplement-Supplementary_Table_3.xlsx-Fig_S5D_Enriched_P301L_vs_WT-GOTerm
Caption: not promote cell death (Figure 4B). Biotinylated proteins enriched in neurons treated with KCl (**Table S3**)
Genes (13): ABLIM3 HINT3 HMGA2 JUP KRT16 LARP1 LSM12 MAP7D2 PBDC1 PLCB4 SCD SF3A2 SYNRG
